Gene lists read by software from the paper's tables and supplementary files (Rummagene). Names were converted to human gene symbols, whatever the organism studied; row order is not kept.

Genes (5): NEB, BRF1, PKN1, CYP4V2, SAV1
Column: MEHD-26-28316.pdf-14-Unnamed_0

Paper: PMC4451096
